Paper: PMC12117057
Source: Rummagene, which extracts columns of genes from supplementary tables. Genes are given as human symbols even where the study used another organism, and not in the table's order.

Column: 41467_2025_59564_MOESM10_ESM.xlsx-Data-Input_data1
Genes (64): CES1, EFEMP1, CD163, ACACA, F11, C7, PAFAH1B2, CTSH, AZU1, PAFAH1B1, ACOT1, ST14, F13A1, PSMA6, NDRG2, PLG, PRCP, LPA, DPP9, DMBT1, FBP1, CTSA, RNASE3, PAFAH1B3, CD109, F2, DDX39A, C1S, FASN, SIAE, CD5L, C1RL, ABHD12, ABHD16A, C1R, F9, FAAH2, CFB, IAH1, C2, LYPLAL1, ELANE, MST1, F12, H1-4, CPVL, PSMB9, TPP1, DPP4, HP, KLKB1, CFI, PLD3, LTF, LYPLA2, FAP, TPP2, PREP, HABP2, CLPP, ABHD10, CMA1, SCPEP1, LIPA
